Paper: PMC10349926
Gene lists read by software from the paper's tables and supplementary files (Rummagene). Names were converted to human gene symbols, whatever the organism studied; row order is not kept.

Column: cureus-0015-00000040496.pdf-15-Unnamed_0
Genes (5): C2, C3, C4A, C5, CD80
